Paper: PMC10203287
Gene lists read by software from the paper's tables and supplementary files (Rummagene). Names were converted to human gene symbols, whatever the organism studied; row order is not kept.

Column: v1.xml-Table_2-Gene
Genes (8): AMOTL1, APBB2, EMP2, EPS8L3, ID2, NCF4, PPCDC, TYMP

Column: v1.xml-Table_3-Unnamed_2
Genes (12): ADARB1, AGO2, ANKS3, ARRDC2, HLA-A, LINGO3, LMO7, NISCH, RELL2, SMOC2, TECR, TXNIP

Column: v1.xml-Table_5-Gene
Genes (18): ADARB1, AGO2, ANKS3, APBB2, ARRDC2, COL1A1, EPPK1, HLA-A, LINGO3, LMO7, NISCH, RELL2, SMOC2, TECR, TGFBR1, TXNIP, TYMP, UBAC1
